Paper: PMC9705306
Source: Rummagene, which extracts columns of genes from supplementary tables. Genes are given as human symbols even where the study used another organism, and not in the table's order.

Column: 41598_2022_Article_25059.pdf-13-PIK3CA
Genes (17): APOB, CDH1, CSMD3, FLG, HMCN1, KMT2C, MUC16, MUC17, MUC4, NEB, OBSCN, RYR2, SYNE1, TP53, TTN, USH2A, ZFHX4

Column: 41598_2022_Article_25059.pdf-16-CCL1
Genes (55): CCL11, CCL13, CCL14, CCL15, CCL16, CCL17, CCL18, CCL19, CCL2, CCL20, CCL21, CCL22, CCL23, CCL24, CCL25, CCL26, CCL27, CCL5, CCR1, CCR10, CCR2, CCR3, CCR4, CCR5, CCR6, CCR7, CCR8, CCR9, CD27, CD276, CD28, CD40, CD40LG, CD48, CD70, CD80, CD86, CX3CL1, CX3CR1, CXCL1, CXCL10, CXCL11, CXCL12, CXCL13, CXCL14, CXCL5, CXCL6, CXCL8, CXCL9, CXCR2, CXCR4, CXCR5, CXCR6, ENTPD1, HHLA2

Column: 41598_2022_25059_MOESM8_ESM.xlsx-intersection_genes-intersection_genes
Caption: IL26, IL1RAPL2, IRAK1, IL17RE, IL27, ILF2, IL1RN, IL31RA, IL20RB, IL1RL2, IL13RA1, and IL17B (Table **S3**)  Supplementary Table S3
Genes (21): IL13RA1, IL17B, IL17D, IL17RE, IL18BP, IL1RAPL2, IL1RN, IL20RB, IL21, IL22RA2, IL23A, IL26, IL27, IL31RA, IL33R, IL36R, IL6ST, ILF2, IRAK1, IRAK4, NFIL3

Column: 41598_2022_25059_MOESM6_ESM.xlsx-IL_genes-Gene_Symbol
Caption: protein-coding and high correlation score, and finally a total of 94 IL genes (Table **S1**)  Supplementary Table S1
Genes (94): IL10, IL10RA, IL10RB, IL11, IL11RA, IL12A, IL12B, IL12RB1, IL12RB2, IL13, IL13RA1, IL13RA2, IL15, IL15RA, IL16, IL17A, IL17B, IL17C, IL17D, IL17F, IL17RA, IL17RB, IL17RC, IL17RD, IL17RE, IL17REL, IL18, IL18BP, IL18R1, IL18RAP, IL19, IL1A, IL1B, IL1R1, IL1R2, IL1RAP, IL1RAPL1, IL1RAPL2, IL1RN, IL2, IL20, IL20RA, IL20RB, IL21, IL21R, IL22, IL22RA1, IL22RA2, IL23A, IL23R, IL24, IL25, IL26, IL27, IL27RA, IL2RA, IL2RB, IL2RG, IL3, IL31, IL31RA, IL32, IL33, IL33R, IL34, IL36A, IL36B, IL36G, IL36R, IL36RN, IL37, IL38, IL3RA, IL4, IL4I1, IL4R, IL5, IL5RA, IL6, IL6R, IL6ST, IL7, IL7R, IL9, IL9R, ILF2, ILF3, IRAK1, IRAK1BP1, IRAK2, IRAK3, IRAK4, LIF, NFIL3

Column: 41598_2022_25059_MOESM7_ESM.xlsx-Lasso_gene-Unnamed_1
Caption: the meantime, LASSO regression analysis further determined 42 optimal IL genes (Fig. 1B) (Table **S2**)  Supplementary Table S2
Genes (42): IL10, IL12RB2, IL13, IL13RA1, IL13RA2, IL17B, IL17C, IL17D, IL17RB, IL17RD, IL17RE, IL18, IL18BP, IL18RAP, IL1R1, IL1R2, IL1RAPL2, IL1RN, IL20, IL20RB, IL21, IL22, IL22RA1, IL22RA2, IL23A, IL26, IL27, IL27RA, IL2RA, IL31RA, IL33R, IL36A, IL36R, IL38, IL4, IL4I1, IL6R, IL6ST, ILF3, IRAK1, IRAK4, NFIL3
